Paper: PMC9534058
Gene lists read by software from the paper's tables and supplementary files (Rummagene). Names were converted to human gene symbols, whatever the organism studied; row order is not kept.

Column: sla-276-0868-s001.docx-1-Biomarker
Caption: SUPPLEMENTARY MATERIAL
Genes (13): DKK1, OSGIN1, CCR6, SALL4, CAPNS1, EYA4, ADAMTS5, MUC15, DPT, SPRY2, CLU, NOTCH1, HNF1B

Column: sla-276-0868-s001.docx-3-Gene
Caption: SUPPLEMENTARY MATERIAL
Genes (7): TBP, RPL13A, CAPNS1, SPRY2, GAPDH, DPT, CLU

Column: sla-276-0868-s001.docx-4-HGCN_Symbol
Caption: SUPPLEMENTARY MATERIAL
Genes (16): FBXW7, NOTCH1, CCR6, EYA4, CD24, SPRY2, SLC16A4, CAPNS1, CLU, DKK1, HNF1B, ADAMTS5, SALL4, RPL13A, DPT, MUC15

Column: sla-276-0868-s001.docx-5-Inside_Milan_Criteria; sla-276-0868-s001.docx-5-Outside_Milan_Criteria; sla-276-0868-s001.docx-5-All_Criteria
Caption: SUPPLEMENTARY MATERIAL
Genes (15): DPT, FBXW7, SALL4, NOTCH1, CAPNS1, CLU, MUC15, CD24, SPRY2, ADAMTS5, HNF1B, CCR6, DKK1, SLC16A4, EYA4
